Paper: PMC2628286
Gene lists read by software from the paper's tables and supplementary files (Rummagene). Names were converted to human gene symbols, whatever the organism studied; row order is not kept.

Column: v1.xml-Table_2-IPA_Network_analysis_Transcripts_that_increase_or_decrease_by_2-fold_or_more_in_homozygous_mutant_compared_to_wild_type
Genes (33): AKT2, ANXA1, BAD, CACNA1A, CCN1, CDK5, CMA1, COL17A1, DAB1, DDX54, ESR1, F10, HAPLN1, ITGB5, MAP2K5, MAP2K7, MAP3K1, MAP4K3, MAPK13, MED14, MED22, MEF2C, MMP9, NEFM, PTEN, RUVBL1, SERPINB4, SET, SLC6A4, STX1A, TFPI2, TH, WDR5
